Source: Rummagene, which extracts columns of genes from supplementary tables. Genes are given as human symbols even where the study used another organism, and not in the table's order.

Genes (5): PDGFRA SDHB RET KIT SDHC
Column: 12885_2021_Article_7961.nxml--Gene
Caption: also observed a 50% positivity rate for disease predisposition with 16 variants identified among 1**3**  Implemented variant classification criteria of detected germ-line mutationsKITG12S (Heterozygote)SDHBPDGFRARETA431E (Heterozygote)A1051V (Heterozygote)SDHC

Paper: PMC7937236
